Paper: PMC8461624
Gene lists read by software from the paper's tables and supplementary files (Rummagene). Names were converted to human gene symbols, whatever the organism studied; row order is not kept.

Column: mco-15-05-02392.nxml--Somatic_mutation
Caption: on the molecular tumour board recommendations, most frequently using an oral MEK-inhibitor called Trametinib (**Table I**)  Description of treatment based on molecular tumour board recommendationBARD1, BRIP1NF1BRAFRAD51CMSH6TOP1TP53KRASHigh number of variantMTOR
Genes (8): BRAF KRAS MSH6 MTOR NF1 RAD51C TOP1 TP53
